Paper: PMC8156121
Gene lists read by software from the paper's tables and supplementary files (Rummagene). Names were converted to human gene symbols, whatever the organism studied; row order is not kept.

Column: biomedicines-09-00555.nxml--Gene_Symbol
Caption: expression of several genes, including six upregulated genes and eight downregulated genes, was analyzed (**Table 2**)  Upregulated or downregulated genes in resvebassianol A-treated keratinocytes compared to those in RSV-treated cellsCCL17FLGHAS2-AS1IL17RETLR3CERS3IL11RAIL7RIL32IL1ACXCL8IL23AIL4I1IL11
Genes (13): CCL17, CERS3, CXCL8, FLG, IL11, IL11RA, IL17RE, IL1A, IL23A, IL32, IL4I1, IL7R, TLR3
